Paper: PMC11497402
Source: Rummagene, which extracts columns of genes from supplementary tables. Genes are given as human symbols even where the study used another organism, and not in the table's order.

Column: BLOODA_ADV-2023-011540R1-mmc3.xlsx-Ranks-Gene_ID
Genes (37): ATXN7L3, AUP1, CBLN3, CCNE2, CCNF, CFAP410, CHTF8, COPE, DERA, EFCC1, ETAA1, FASN, FCGRT, FDFT1, GADD45B, GRIP1, HEATR3, HERC1, HTT, IKZF1, MANSC1, MID1IP1, MIDEAS, MTX2, PAX3, PCGF1, POU2AF1, PRM2, RAB11B, RGS2, SAMHD1, TADA3, TROAP, TTLL5, USP22, UTY, ZEB2
